Paper: PMC9013947
Source: Rummagene, which extracts columns of genes from supplementary tables. Genes are given as human symbols even where the study used another organism, and not in the table's order.

Column: fonc-12-870914.nxml--Genes
Caption: DAMPs-related genes were collected according to previous research, and their information is shown in **Table 2**  DAMPs-related genes (9, 12, 23, 34)CALRHMGB1HMGN1IL1AIL33ROCK1PANX1BCL2PPIAHSPA4HSP90AA1TLR2TLR3TLR4TLR7TLR9CLEC4ECLEC7ANLRP3DDX58IFIH1CGASAIM2AGERTREM1FPR1FPR2P2Y2RP2Y6RP2Y12RCASRP2RX7
Genes (30): IFIH1, PANX1, CGAS, HSPA4, CASR, P2RX7, CLEC4E, IL1A, TLR7, P2RY2, TLR9, CLEC7A, TLR4, HMGB1, CALR, ROCK1, AGER, HSP90AA1, BCL2, FPR1, AIM2, PPIA, TLR2, TREM1, NLRP3, FPR2, TLR3, RIGI, IL33, HMGN1
